Source: Rummagene, which extracts columns of genes from supplementary tables. Genes are given as human symbols even where the study used another organism, and not in the table's order.

Genes (206): ABCA13 ACAN ACER2 ADAM12 ADAMTS7 ADGRB2 ADH1C AGTR2 AKR1C2 ALDH3B2 AMPH ANKFN1 ANKRD1 AR ARK2C ARMC3 ASPM AURKB BARX2 BCAS1 BIRC5 BRDT BRME1 C2CD4C C4BPA C5AR2 CA9 CACHD1 CAMK2B CAPN13 CAPN6 CARMIL2 CCNB2 CCNE1 CCNE2 CDC20 CDC25C CDC45 CDC7 CDH24 CDKN2A CDKN3 CEACAM5 CEL CELF5 CENPA CENPF CHIT1 CNIH2 COCH COL11A1 COL11A2 COL12A1 COL13A1 COL2A1 COL5A3 COL7A1 COL9A3 CPT1C CPXM1 CRABP1 CRABP2 CXCL1 CYP4B1 DEFB1 DEPDC1 DIAPH3 DLGAP5 DLK2 DMRTA2 DNAH5 DPF1 DTL DUSP15 E2F1 EDN2 EMILIN3 ERN2 ESPL1 ESPNL EXO1 FAM171A2 FLNC FOLR1 FOXM1 FSCN1 FSD1 GABRB3 GAD1 GJB1 GJC1 GLB1L3 GLDC GPC5 GPC6 GRIK5 GTF2H2 GTSE1 HAVCR1 HJURP HMGA2 HORMAD1 HPCAL4 IGF2BP3 IL22RA1 IL6ST IQGAP3 ITGA2B ITPKA JSRP1 KCNQ5 KIF14 KIF15 KIF18B KIF1A KIF23 KIF4A KIFC1 KLHL31 LAMA1 LRRN4 LTF LYPD6 MAB21L3 MELK MFAP2 MUC5B MYBL2 MYCN NALF1 NDC80 NEIL3 NEK2 NELL1 NGF NLRP12 NMNAT2 NUF2 NXPH4 OSR2 PCDHGA2 PCDHGA4 PCDHGA6 PCDHGB2 PCDHGB4 PCDHGB6 PHACTR3 PI15 PIF1 PIGR PIMREG PKMYT1 PKP1 PLK1 POLE2 POU3F2 PPP2R2C PSCA PWWP3B RAD54L RFLNA RUMY2 RUMY4 S100P SAA1 SALL4 SCG5 SEMA3A SERINC5 SLC1A2 SLC44A5 SPC24 SPC25 SPEG SPHK1 SPSB4 SRPK3 SUSD2 SV2A SYCP2 TDO2 TM4SF4 TMEM139 TNFRSF25 TP63 TP73 TPX2 TRO TROAP TTK TWIST1 TYMS UBE2C UCHL1 UGT1A6 UHRF1 UPK3BL1 VGF WDR62 WDR72 WNK4 ZBTB8B ZCCHC12 ZFHX4 ZIC1 ZNF114
Column: mmc2.xlsx-CDC7_Expression_Signature-Gene_Expression_Signature_based_on_CDC7_expression_levels
Caption: expression, we found several gene sets indicative of advanced tumor grade or poor prognosis (**Supplementary Table 1**)  Supplementary Table 1DDK Gene Expression Analysis Using TCGA Lung Adenocarcinoma Data

Genes (654): AAK1 ABL1 ABL2 ACVR1 ACVR1B ACVR2A ACVR2B ACVRL1 ADCK1 ADCK2 ADCK5 ADK AK1 AK2 AK3 AK5 AK7 AKAP1 AKAP10 AKAP11 AKAP12 AKAP13 AKAP14 AKAP3 AKAP4 AKAP5 AKAP6 AKAP7 AKAP8 AKAP8L AKAP9 AKT1 AKT2 AKT3 ALK ALPK1 ALPK2 ANKK1 ARAF ARHGAP26 ATM ATR AURKA AURKAIP1 AURKB AURKC AXL BCKDK BCR BLK BMP2K BMPR1A BMPR1B BMPR2 BMX BRAF BRSK1 BRSK2 BTK BUB1 BUB1B C17orf75 CALM1 CALM2 CALM3 CAMK1 CAMK1D CAMK1G CAMK2A CAMK2B CAMK2D CAMK2G CAMK4 CAMKK1 CAMKK2 CASK CAVIN3 CDC42BPA CDC42BPB CDC42BPG CDC42SE2 CDK10 CDK11B CDK12 CDK13 CDK14 CDK15 CDK16 CDK17 CDK18 CDK19 CDK2 CDK20 CDK3 CDK4 CDK5 CDK5R1 CDK5R2 CDK6 CDK7 CDK8 CDK9 CDKL1 CDKL2 CDKL3 CDKL4 CDKL5 CDKN1A CDKN1B CDKN1C CDKN2A CDKN2B CDKN2C CDKN2D CERK CHEK1 CHEK2 CHKA CHKB CHUK CIB2 CIB3 CILK1 CINP CIT CKB CKM CKMT2 CKS1B CKS2 CLK1 CLK2 CLK3 CLK4 CMPK1 CNKSR1 COQ8B CSK CSNK1A1 CSNK1A1L CSNK1D CSNK1E CSNK1G1 CSNK1G2 CSNK1G3 CSNK2A1 CSNK2A2 CSNK2B DAPK1 DAPK2 DAPK3 DCK DCLK1 DCLK2 DDR1 DDR2 DGKA DGKB DGKD DGKE DGKG DGKH DGKI DGKQ DGKZ DGUOK DMPK DOK1 DSTYK DTYMK DYRK1A DYRK1B DYRK2 DYRK3 DYRK4 EEF2K EGFR EIF2AK1 EIF2AK2 EIF2AK3 EIF2AK4 ELP1 EPHA1 EPHA2 EPHA3 EPHA4 EPHA5 EPHA7 EPHA8 EPHB1 EPHB2 EPHB3 EPHB4 EPHB6 EPS8L1 ERBB2 ERBB3 ERBB4 ERN1 ERN2 ETNK1 ETNK2 FASTK FCSK FER FES FGFR1 FGFR2 FGFR3 FGFR4 FGR FLT1 FLT3 FLT3LG FLT4 FN3K FN3KRP FRK FYN GAK GALK1 GALK2 GCK GIT1 GIT2 GK GK2 GKAP1 GNE GRK1 GRK2 GRK3 GRK4 GRK5 GRK6 GRK7 GSK3A GSK3B GUK1 HCK HGS HIPK1 HIPK2 HIPK3 HIPK4 HK1 HK2 HK3 HSPB8 HUNK IBTK IKBKB IKBKE IKBKG ILK IP6K1 IP6K2 IP6K3 IRAK1 IRAK1BP1 IRAK2 IRAK3 IRAK4 ITK ITPK1 ITPKA ITPKB ITPKC JAK1 JAK2 JAK3 KDR KHK KIDINS220 KIT KSR1 KSR2 LAMTOR3 LATS1 LATS2 LCK LIMK1 LIMK2 LMTK1 LMTK2 LMTK3 LRRK1 LRRK2 LTK LYN MADD MAGI1 MAGI3 MAK MAP2K1 MAP2K2 MAP2K3 MAP2K4 MAP2K5 MAP2K6 MAP2K7 MAP3K1 MAP3K10 MAP3K11 MAP3K12 MAP3K13 MAP3K14 MAP3K2 MAP3K20 MAP3K3 MAP3K4 MAP3K5 MAP3K6 MAP3K7 MAP3K8 MAP3K9 MAP4K1 MAP4K2 MAP4K3 MAP4K4 MAP4K5 MAPK1 MAPK10 MAPK11 MAPK12 MAPK13 MAPK14 MAPK15 MAPK3 MAPK4 MAPK6 MAPK7 MAPK8 MAPK8IP1 MAPK8IP2 MAPK8IP3 MAPK9 MAPKAP1 MAPKAPK2 MAPKAPK3 MAPKAPK5 MAPKBP1 MARCKS MARK1 MARK2 MARK3 MARK4 MAST2 MAST3 MAST4 MASTL MATK MELK MERTK MET MINK1 MKNK1 MKNK2 MOS MST1R MUSK MVK MYLK MYLK2 NAGK NEK1 NEK11 NEK2 NEK3 NEK4 NEK6 NEK7 NEK8 NEK9 NLK NME1 NME2 NME3 NME4 NME5 NME6 NME7 NRBP1 NRGN NRK NTRK1 NTRK2 NTRK3 NUAK1 NUAK2 NUCKS1 OXSR1 PACSIN1 PACSIN2 PACSIN3 PAK1 PAK2 PAK3 PAK4 PAK5 PAK6 PANK1 PANK2 PANK3 PANK4 PASK PBK PCK1 PDGFRA PDGFRB PDIK1L PDK1 PDK2 PDK3 PDK4 PDLIM5 PDPK1 PDXK PFKFB1 PFKFB2 PFKFB3 PFKFB4 PFKL PFKM PFKP PGK1 PGK2 PHKA1 PHKA2 PHKB PHKG1 PHKG2 PI4K2A PI4K2B PI4KA PI4KB PICK1 PIK3AP1 PIK3C2A PIK3C2B PIK3C2G PIK3C3 PIK3CA PIK3CB PIK3CD PIK3CG PIK3R1 PIK3R2 PIK3R3 PIK3R4 PIK3R5 PIKFYVE PIM1 PIM2 PINK1 PIP4K2A PIP4K2B PIP4K2C PIP5K1A PIP5K1B PIP5K1C PKIA PKIB PKIG PKLR PKM PKMYT1 PKN1 PKN2 PKN3 PLAU PLK1 PLK2 PLK3 PLK4 PMVK PNCK PRKAA1 PRKAA2 PRKAB1 PRKAB2 PRKACA PRKACB PRKACG PRKAG1 PRKAG2 PRKAG3 PRKAR1A PRKAR1B PRKAR2A PRKAR2B PRKCA PRKCB PRKCD PRKCE PRKCG PRKCH PRKCI PRKCQ PRKCZ PRKD1 PRKD2 PRKD3 PRKDC PRKG1 PRKG2 PRKRA PRKX PRP4K PRPS1L1 PSKH1 PSKH2 PTK2 PTK2B PTK6 PTK7 PXK RAF1 RBKS RET RFK RIOK1 RIOK2 RIOK3 RIPK1 RIPK2 RIPK3 RIPK4 ROCK1 ROCK2 ROR1 ROR2 ROS1 RPS6KA1 RPS6KA2 RPS6KA3 RPS6KA4 RPS6KA5 RPS6KA6 RPS6KB1 RPS6KB2 RPS6KC1 RPS6KL1 RYK SBK1 SGK1 SGK2 SGK3 SH3KBP1 SHPK SIK2 SKP1 SKP2 SLK SMG1 SNRK SORCS3 SPEG SPHK1 SPHK2 SRC SRMS SRPK1 SRPK2 SRPK3 STK10 STK11 STK11IP STK16 STK17A STK17B STK24 STK25 STK26 STK3 STK31 STK32A STK32B STK32C STK33 STK35 STK36 STK38 STK38L STK39 STK4 STRADA STRADB STYK1 SYK TAB1 TAB2 TAOK1 TAOK2 TAOK3 TBK1 TEC TEK TESK1 TESK2 TGFBR1 TGFBR2 THAP12 TIE1 TK1 TK2 TLK1 TLK2 TMPRSS15 TNIK TNK1 TNK2 TNNI3K TP53RK TPK1 TRAF3IP3 TRIO TSKS TSSK2 TSSK3 TSSK6 TTBK1 TTBK2 TTK TWF1 TWF2 TXK TYK2 TYRO3 TYROBP UCK1 UCK2 UCKL1 UGP2 UHMK1 ULK1 ULK2 ULK3 ULK4 VRK1 VRK2 VRK3 WDSUB1 WEE1 WHR1 WNK1 WNK2 WNK3 WNK4 XYLB YES1 ZAP70 ZC3HC1 ZMYND8
Column: mmc3.xlsx-Kinome_Array-Unnamed_3
Caption: hits with a robust Z-score ≥ 2 and 17 hits with Z-scores ≤ −2 (**Supplementary Table 2**)  Supplementary Table 2Primary RNAi Screen Data Including the Kinase and Phosphatase RNAi Libraries

Genes (641): AAK1 ABL1 ABL2 ACVR1 ACVR1B ACVR2A ACVR2B ACVRL1 ADCK1 ADCK2 ADCK5 ADK AK1 AK2 AK3 AK4 AK5 AK7 AKAP1 AKAP10 AKAP11 AKAP12 AKAP13 AKAP14 AKAP3 AKAP4 AKAP5 AKAP6 AKAP7 AKAP8 AKAP8L AKAP9 AKT1 AKT2 AKT3 ALK ALPK1 ALPK2 ANKK1 ARAF ARHGAP26 ATM ATR AURKA AURKAIP1 AURKB AURKC AXL BAIAP2L1 BCKDK BCR BEGAIN BLK BMP2K BMPR1A BMPR1B BMX BRAF BRSK1 BRSK2 BTK BUB1 BUB1B C17orf75 CALM1 CALM2 CAMK1 CAMK1D CAMK1G CAMK2A CAMK2B CAMK2D CAMK2G CAMK2N1 CAMK4 CAMKK1 CAMKK2 CASK CAVIN3 CDC42BPA CDC42BPB CDC42BPG CDC42SE2 CDK1 CDK10 CDK11A CDK12 CDK13 CDK14 CDK15 CDK16 CDK17 CDK18 CDK19 CDK2 CDK20 CDK4 CDK5 CDK5R1 CDK5R2 CDK6 CDK7 CDK8 CDK9 CDKL1 CDKL2 CDKL3 CDKL5 CDKN1A CDKN1B CDKN1C CDKN2A CDKN2B CDKN2C CDKN2D CERK CHEK1 CHEK2 CHKA CHKB CIB2 CIB3 CILK1 CINP CIT CKB CKM CKMT2 CKS1B CKS2 CLK1 CLK2 CLK3 CLK4 CMPK1 CNKSR1 CNKSR3 COQ8B CSK CSNK1A1 CSNK1A1L CSNK1D CSNK1G1 CSNK1G2 CSNK1G3 CSNK2A1 CSNK2A2 DAPK1 DAPK2 DAPK3 DBF4 DCK DCLK1 DCLK2 DDR2 DGKA DGKB DGKD DGKE DGKG DGKH DGKI DGKQ DGKZ DGUOK DMPK DOK1 DSTYK DTYMK DYRK1A DYRK1B DYRK2 DYRK3 DYRK4 EEF2K EGFR EIF2AK1 EIF2AK2 EIF2AK3 ELP1 EPHA1 EPHA2 EPHA3 EPHA4 EPHA5 EPHA7 EPHA8 EPHB1 EPHB2 EPHB3 EPHB4 EPHB6 EPS8L1 ERBB2 ERBB3 ERBB4 ERLIN1 ERN1 ERN2 ETNK1 ETNK2 FASTK FCSK FER FES FGFR1 FGFR2 FGFR3 FGFR4 FGGY FGR FLT1 FLT3 FLT3LG FLT4 FN3K FN3KRP FRK FYN GAK GALK1 GALK2 GCK GIT1 GIT2 GK2 GK5 GKAP1 GNE GRK1 GRK2 GRK3 GRK4 GRK5 GRK6 GRK7 GSK3A GSK3B GUK1 HCK HGS HIPK1 HIPK2 HIPK3 HIPK4 HK1 HK2 HK3 HSPB8 HUNK IBTK IKBKB ILK IP6K1 IP6K2 IP6K3 IRAK1 IRAK1BP1 IRAK2 IRAK3 IRAK4 ITK ITPK1 ITPKA ITPKB ITPKC JAK1 JAK2 JAK3 KALRN KDR KHK KIDINS220 KIT KSR2 LAMTOR3 LATS1 LATS2 LCK LIMK1 LIMK2 LMTK2 LMTK3 LRRK1 LRRK2 LTK MADD MAGI3 MAK MAP2K1 MAP2K2 MAP2K3 MAP2K4 MAP2K5 MAP2K6 MAP2K7 MAP3K1 MAP3K10 MAP3K11 MAP3K12 MAP3K13 MAP3K14 MAP3K2 MAP3K20 MAP3K21 MAP3K3 MAP3K4 MAP3K5 MAP3K6 MAP3K7 MAP3K8 MAP3K9 MAP4K1 MAP4K2 MAP4K3 MAP4K4 MAP4K5 MAPK1 MAPK10 MAPK11 MAPK12 MAPK13 MAPK14 MAPK15 MAPK3 MAPK4 MAPK6 MAPK7 MAPK8 MAPK8IP1 MAPK8IP2 MAPK8IP3 MAPK9 MAPKAP1 MAPKAPK2 MAPKAPK3 MAPKAPK5 MAPKBP1 MARK1 MARK2 MARK3 MARK4 MAST2 MAST3 MAST4 MASTL MATK MELK MERTK MET MINK1 MKNK1 MKNK2 MOK MOS MST1R MUSK MVK MYLK MYLK2 MYLK3 NADK NAGK NEK1 NEK11 NEK2 NEK3 NEK4 NEK6 NEK7 NEK8 NEK9 NLK NME1-NME2 NME3 NME5 NME6 NME7 NRBP1 NRGN NRK NTRK1 NTRK2 NTRK3 NUAK1 NUAK2 NUCKS1 OXSR1 PACSIN1 PACSIN2 PACSIN3 PAK1 PAK2 PAK3 PAK4 PAK5 PANK1 PANK2 PANK3 PANK4 PASK PBK PCK1 PDGFRA PDGFRB PDIK1L PDK1 PDK2 PDK3 PDK4 PDLIM5 PDPK1 PDXK PFKFB1 PFKFB2 PFKFB3 PFKFB4 PFKL PFKM PFKP PGK1 PGK2 PHKA1 PHKA2 PHKB PHKG1 PHKG2 PI4K2B PI4KB PICK1 PIK3AP1 PIK3C2A PIK3C2B PIK3C2G PIK3C3 PIK3CA PIK3CB PIK3CD PIK3CG PIK3R1 PIK3R2 PIK3R3 PIK3R4 PIK3R5 PIKFYVE PIM1 PIM2 PINK1 PIP4K2A PIP4K2C PIP5K1A PIP5K1B PIP5K1C PKIA PKIB PKIG PKLR PKM PKMYT1 PKN1 PKN2 PKN3 PLAU PLK1 PLK2 PLK3 PLK4 PMVK PNCK PRKAA1 PRKAA2 PRKAB1 PRKAB2 PRKACA PRKACB PRKACG PRKAG1 PRKAG2 PRKAG3 PRKAR1A PRKAR2A PRKAR2B PRKCA PRKCB PRKCD PRKCE PRKCG PRKCH PRKCI PRKCQ PRKCZ PRKD1 PRKD2 PRKD3 PRKG1 PRKG2 PRKRA PRKX PRP4K PSKH1 PSKH2 PTK2 PTK2B PTK6 PTK7 PXK RAF1 RBKS RET RFK RIOK1 RIOK2 RIOK3 RIPK1 RIPK2 RIPK3 RIPK4 ROCK1 ROCK2 ROR1 ROR2 ROS1 RPS6KA1 RPS6KA2 RPS6KA3 RPS6KA4 RPS6KA5 RPS6KA6 RPS6KB1 RPS6KB2 RPS6KC1 RPS6KL1 RYK SBK2 SGK1 SGK2 SGK3 SH3KBP1 SHARPIN SHPK SIK1 SIK2 SKP1 SKP2 SLK SMG1 SNRK SORCS3 SPHK1 SPHK2 SPHKAP SPRYD3 SRC SRMS SRPK1 SRPK2 SRPK3 STK10 STK11 STK11IP STK16 STK17A STK17B STK24 STK25 STK26 STK3 STK31 STK32A STK32B STK32C STK33 STK35 STK36 STK38 STK39 STK4 STK40 STRADB STYK1 SYK TAB1 TAB2 TAOK1 TAOK2 TAOK3 TBK1 TEC TEK TESK1 TESK2 TGFBR1 TGFBR2 THAP12 TIE1 TK1 TK2 TLK1 TLK2 TMPRSS15 TNIK TNK1 TNK2 TP53RK TPD52L3 TPK1 TRAF3IP3 TRIO TSKS TSSK3 TSSK6 TTBK1 TTBK2 TTK TWF1 TXK TYK2 TYRO3 TYROBP UCK1 UCK2 UCKL1 UGP2 UHMK1 ULK1 ULK2 ULK3 VRK1 VRK2 VRK3 WDSUB1 WEE1 WNK1 WNK2 WNK3 WNK4 XYLB YES1 ZAP70 ZC3HC1 ZMYND8
Column: mmc3.xlsx-Kinome_Array-Unnamed_5
Caption: hits with a robust Z-score ≥ 2 and 17 hits with Z-scores ≤ −2 (**Supplementary Table 2**)  Supplementary Table 2Primary RNAi Screen Data Including the Kinase and Phosphatase RNAi Libraries

Genes (192): ACP1 ACP2 ACP3 ACP4 ACP5 ACP6 ALPG ALPI ALPL CDC25A CDC25B CDC25C CDKN3 CTDP1 CTDSP2 CTDSPL DOLPP1 DUSP10 DUSP11 DUSP12 DUSP14 DUSP15 DUSP16 DUSP18 DUSP19 DUSP2 DUSP21 DUSP22 DUSP23 DUSP3 DUSP6 DUSP7 DUSP8 DUT ENPP1 ENPP2 ENPP3 FBP1 FBP2 G6PC1 G6PC2 G6PC3 HACD1 HACD2 ILKAP IMPA1 INPP1 INPP4B INPP5A INPP5B INPP5D INPP5E INPP5F INPP5J ITPA LHPP MINPP1 MPRIP MTM1 MTMR12 MTMR2 MTMR3 MTMR4 MTMR6 MTMR8 MTMR9 PDP1 PDP2 PDPR PHOSPHO1 PHPT1 PLPP1 PLPP2 PLPP3 PLPPR2 PNKP PPEF1 PPEF2 PPFIA1 PPFIA2 PPFIA3 PPFIA4 PPM1A PPM1B PPM1D PPM1E PPM1F PPM1G PPM1L PPME1 PPP1CA PPP1CB PPP1CC PPP1R10 PPP1R11 PPP1R12A PPP1R12B PPP1R12C PPP1R13B PPP1R14A PPP1R14C PPP1R14D PPP1R15A PPP1R15B PPP1R16B PPP1R1A PPP1R1B PPP1R1C PPP1R2 PPP1R2C PPP1R3A PPP1R3B PPP1R3C PPP1R3D PPP1R3F PPP1R7 PPP1R8 PPP1R9A PPP1R9B PPP2CA PPP2CB PPP2R1A PPP2R1B PPP2R2A PPP2R2B PPP2R2C PPP2R2D PPP2R3A PPP2R3B PPP2R5A PPP2R5B PPP2R5C PPP2R5E PPP3CA PPP3CB PPP3CC PPP3R1 PPP4C PPP4R1 PPP5C PPP6C PPTC7 PSPH PSTPIP1 PSTPIP2 PTEN PTP4A1 PTP4A2 PTP4A3 PTPA PTPDC1 PTPN1 PTPN11 PTPN12 PTPN13 PTPN14 PTPN18 PTPN2 PTPN21 PTPN22 PTPN23 PTPN3 PTPN4 PTPN5 PTPN6 PTPN7 PTPN9 PTPRA PTPRB PTPRC PTPRD PTPRE PTPRF PTPRG PTPRH PTPRJ PTPRK PTPRM PTPRN PTPRN2 PTPRR PTPRS PTPRZ1 RNGTT SBF1 SGPP1 SIRPA SIRPD SNAP23 TNS2 TPTE TPTE2
Column: mmc3.xlsx-Phosphatome_Array-Unnamed_3
Caption: hits with a robust Z-score ≥ 2 and 17 hits with Z-scores ≤ −2 (**Supplementary Table 2**)  Supplementary Table 2Primary RNAi Screen Data Including the Kinase and Phosphatase RNAi Libraries

Genes (186): ACP1 ACP2 ACP3 ACP4 ACP5 ACP6 ALPG ALPI ALPL CDC25A CDC25B CDC25C CDKN3 CTDP1 CTDSP2 CTDSPL DOLPP1 DUSP10 DUSP11 DUSP12 DUSP15 DUSP16 DUSP18 DUSP19 DUSP2 DUSP21 DUSP22 DUSP23 DUSP3 DUSP6 DUSP7 DUSP8 DUT ENPP1 ENPP2 ENPP3 FBP1 FBP2 FCRL2 G6PC1 G6PC2 G6PC3 HACD1 ILKAP IMPA1 INPP1 INPP4B INPP5A INPP5D INPP5E INPP5F INPP5J INPP5K ITPA LHPP MINPP1 MPRIP MTM1 MTMR12 MTMR2 MTMR3 MTMR4 MTMR6 MTMR8 MTMR9 PDP1 PDP2 PDPR PHOSPHO1 PHPT1 PLPP1 PLPP2 PLPP3 PLPPR2 PNKP PPEF1 PPEF2 PPFIA1 PPFIA2 PPFIA3 PPFIA4 PPM1A PPM1B PPM1D PPM1E PPM1F PPM1G PPM1L PPM1M PPP1CA PPP1CC PPP1R12A PPP1R12B PPP1R12C PPP1R13B PPP1R14A PPP1R14C PPP1R14D PPP1R15A PPP1R15B PPP1R16B PPP1R1A PPP1R1B PPP1R1C PPP1R2 PPP1R3A PPP1R3B PPP1R3C PPP1R3D PPP1R3F PPP1R7 PPP1R8 PPP1R9B PPP2CA PPP2CB PPP2R1A PPP2R1B PPP2R2B PPP2R2C PPP2R2D PPP2R3A PPP2R3B PPP2R5A PPP2R5B PPP2R5C PPP2R5E PPP3CA PPP3CB PPP3CC PPP4C PPP4R1 PPP5C PPP6C PPTC7 PSPH PSTPIP1 PSTPIP2 PTEN PTP4A1 PTP4A2 PTP4A3 PTPA PTPDC1 PTPMT1 PTPN1 PTPN11 PTPN12 PTPN13 PTPN14 PTPN18 PTPN2 PTPN21 PTPN22 PTPN23 PTPN3 PTPN4 PTPN5 PTPN6 PTPN7 PTPN9 PTPRA PTPRB PTPRC PTPRD PTPRE PTPRF PTPRG PTPRH PTPRJ PTPRK PTPRM PTPRN PTPRN2 PTPRR PTPRS PTPRZ1 RNGTT SBF1 SGPP1 SIRPA SIRPD SNAP23 SPDYA STYXL1 TNS2 TPTE2
Column: mmc3.xlsx-Phosphatome_Array-Unnamed_5
Caption: hits with a robust Z-score ≥ 2 and 17 hits with Z-scores ≤ −2 (**Supplementary Table 2**)  Supplementary Table 2Primary RNAi Screen Data Including the Kinase and Phosphatase RNAi Libraries

Genes (30): ACKR2 ARHGEF15 ATP5PF BAG6 C12orf57 C2 C3 C4A C5 C6 C6orf47 C7 C9 CENPX CLIC1 DIO2 DIO3 F10 F11 F2 F3 F5 F7 F8 F9 GPANK1 MAB21L3 MSH5 UBA7 WHR1
Column: mmc3.xlsx-Summary_of_screen-Well_Position
Caption: hits with a robust Z-score ≥ 2 and 17 hits with Z-scores ≤ −2 (**Supplementary Table 2**)  Supplementary Table 2Primary RNAi Screen Data Including the Kinase and Phosphatase RNAi Libraries

Genes (846): AAK1 ABL1 ABL2 ACP1 ACP2 ACP3 ACP4 ACP5 ACP6 ACVR1 ACVR1B ACVR2A ACVR2B ACVRL1 ADCK1 ADCK2 ADCK5 ADK AK1 AK2 AK3 AK5 AK7 AKAP1 AKAP10 AKAP11 AKAP12 AKAP13 AKAP14 AKAP3 AKAP4 AKAP5 AKAP6 AKAP7 AKAP8 AKAP8L AKAP9 AKT1 AKT2 AKT3 ALK ALPG ALPI ALPK1 ALPK2 ALPL ANKK1 ARAF ARHGAP26 ATM ATR AURKA AURKAIP1 AURKB AURKC AXL BCKDK BCR BLK BMP2K BMPR1A BMPR1B BMPR2 BMX BRAF BRSK1 BRSK2 BTK BUB1 BUB1B C17orf75 CALM1 CALM2 CALM3 CAMK1 CAMK1D CAMK1G CAMK2A CAMK2B CAMK2D CAMK2G CAMK4 CAMKK1 CAMKK2 CASK CAVIN3 CDC25A CDC25B CDC25C CDC42BPA CDC42BPB CDC42BPG CDC42SE2 CDK10 CDK11B CDK12 CDK13 CDK14 CDK15 CDK16 CDK17 CDK18 CDK19 CDK2 CDK20 CDK3 CDK4 CDK5 CDK5R1 CDK5R2 CDK6 CDK7 CDK8 CDK9 CDKL1 CDKL2 CDKL3 CDKL4 CDKL5 CDKN1A CDKN1B CDKN1C CDKN2A CDKN2B CDKN2C CDKN2D CDKN3 CERK CHEK1 CHEK2 CHKA CHKB CHUK CIB2 CIB3 CILK1 CINP CIT CKB CKM CKMT2 CKS1B CKS2 CLK1 CLK2 CLK3 CLK4 CMPK1 CNKSR1 COQ8B CSK CSNK1A1 CSNK1A1L CSNK1D CSNK1E CSNK1G1 CSNK1G2 CSNK1G3 CSNK2A1 CSNK2A2 CSNK2B CTDP1 CTDSP2 CTDSPL DAPK1 DAPK2 DAPK3 DCK DCLK1 DCLK2 DDR1 DDR2 DGKA DGKB DGKD DGKE DGKG DGKH DGKI DGKQ DGKZ DGUOK DMPK DOK1 DOLPP1 DSTYK DTYMK DUSP10 DUSP11 DUSP12 DUSP14 DUSP15 DUSP16 DUSP18 DUSP19 DUSP2 DUSP21 DUSP22 DUSP23 DUSP3 DUSP6 DUSP7 DUSP8 DUT DYRK1A DYRK1B DYRK2 DYRK3 DYRK4 EEF2K EGFR EIF2AK1 EIF2AK2 EIF2AK3 EIF2AK4 ELP1 ENPP1 ENPP2 ENPP3 EPHA1 EPHA2 EPHA3 EPHA4 EPHA5 EPHA7 EPHA8 EPHB1 EPHB2 EPHB3 EPHB4 EPHB6 EPS8L1 ERBB2 ERBB3 ERBB4 ERN1 ERN2 ETNK1 ETNK2 FASTK FBP1 FBP2 FCSK FER FES FGFR1 FGFR2 FGFR3 FGFR4 FGR FLT1 FLT3 FLT3LG FLT4 FN3K FN3KRP FRK FYN G6PC1 G6PC2 G6PC3 GAK GALK1 GALK2 GCK GIT1 GIT2 GK GK2 GKAP1 GNE GRK1 GRK2 GRK3 GRK4 GRK5 GRK6 GRK7 GSK3A GSK3B GUK1 HACD1 HACD2 HCK HGS HIPK1 HIPK2 HIPK3 HIPK4 HK1 HK2 HK3 HSPB8 HUNK IBTK IKBKB IKBKE IKBKG ILK ILKAP IMPA1 INPP1 INPP4B INPP5A INPP5B INPP5D INPP5E INPP5F INPP5J IP6K1 IP6K2 IP6K3 IRAK1 IRAK1BP1 IRAK2 IRAK3 IRAK4 ITK ITPA ITPK1 ITPKA ITPKB ITPKC JAK1 JAK2 JAK3 KDR KHK KIDINS220 KIT KSR1 KSR2 LAMTOR3 LATS1 LATS2 LCK LHPP LIMK1 LIMK2 LMTK1 LMTK2 LMTK3 LRRK1 LRRK2 LTK LYN MADD MAGI1 MAGI3 MAK MAP2K1 MAP2K2 MAP2K3 MAP2K4 MAP2K5 MAP2K6 MAP2K7 MAP3K1 MAP3K10 MAP3K11 MAP3K12 MAP3K13 MAP3K14 MAP3K2 MAP3K20 MAP3K3 MAP3K4 MAP3K5 MAP3K6 MAP3K7 MAP3K8 MAP3K9 MAP4K1 MAP4K2 MAP4K3 MAP4K4 MAP4K5 MAPK1 MAPK10 MAPK11 MAPK12 MAPK13 MAPK14 MAPK15 MAPK3 MAPK4 MAPK6 MAPK7 MAPK8 MAPK8IP1 MAPK8IP2 MAPK8IP3 MAPK9 MAPKAP1 MAPKAPK2 MAPKAPK3 MAPKAPK5 MAPKBP1 MARCKS MARK1 MARK2 MARK3 MARK4 MAST2 MAST3 MAST4 MASTL MATK MELK MERTK MET MINK1 MINPP1 MKNK1 MKNK2 MOS MPRIP MST1R MTM1 MTMR12 MTMR2 MTMR3 MTMR4 MTMR6 MTMR8 MTMR9 MUSK MVK MYLK MYLK2 NAGK NEK1 NEK11 NEK2 NEK3 NEK4 NEK6 NEK7 NEK8 NEK9 NLK NME1 NME2 NME3 NME4 NME5 NME6 NME7 NRBP1 NRGN NRK NTRK1 NTRK2 NTRK3 NUAK1 NUAK2 NUCKS1 OXSR1 PACSIN1 PACSIN2 PACSIN3 PAK1 PAK2 PAK3 PAK4 PAK5 PAK6 PANK1 PANK2 PANK3 PANK4 PASK PBK PCK1 PDGFRA PDGFRB PDIK1L PDK1 PDK2 PDK3 PDK4 PDLIM5 PDP1 PDP2 PDPK1 PDPR PDXK PFKFB1 PFKFB2 PFKFB3 PFKFB4 PFKL PFKM PFKP PGK1 PGK2 PHKA1 PHKA2 PHKB PHKG1 PHKG2 PHOSPHO1 PHPT1 PI4K2A PI4K2B PI4KA PI4KB PICK1 PIK3AP1 PIK3C2A PIK3C2B PIK3C2G PIK3C3 PIK3CA PIK3CB PIK3CD PIK3CG PIK3R1 PIK3R2 PIK3R3 PIK3R4 PIK3R5 PIKFYVE PIM1 PIM2 PINK1 PIP4K2A PIP4K2B PIP4K2C PIP5K1A PIP5K1B PIP5K1C PKIA PKIB PKIG PKLR PKM PKMYT1 PKN1 PKN2 PKN3 PLAU PLK1 PLK2 PLK3 PLK4 PLPP1 PLPP2 PLPP3 PLPPR2 PMVK PNCK PNKP PPEF1 PPEF2 PPFIA1 PPFIA2 PPFIA3 PPFIA4 PPM1A PPM1B PPM1D PPM1E PPM1F PPM1G PPM1L PPME1 PPP1CA PPP1CB PPP1CC PPP1R10 PPP1R11 PPP1R12A PPP1R12B PPP1R12C PPP1R13B PPP1R14A PPP1R14C PPP1R14D PPP1R15A PPP1R15B PPP1R16B PPP1R1A PPP1R1B PPP1R1C PPP1R2 PPP1R2C PPP1R3A PPP1R3B PPP1R3C PPP1R3D PPP1R3F PPP1R7 PPP1R8 PPP1R9A PPP1R9B PPP2CA PPP2CB PPP2R1A PPP2R1B PPP2R2A PPP2R2B PPP2R2C PPP2R2D PPP2R3A PPP2R3B PPP2R5A PPP2R5B PPP2R5C PPP2R5E PPP3CA PPP3CB PPP3CC PPP3R1 PPP4C PPP4R1 PPP5C PPP6C PPTC7 PRKAA1 PRKAA2 PRKAB1 PRKAB2 PRKACA PRKACB PRKACG PRKAG1 PRKAG2 PRKAG3 PRKAR1A PRKAR1B PRKAR2A PRKAR2B PRKCA PRKCB PRKCD PRKCE PRKCG PRKCH PRKCI PRKCQ PRKCZ PRKD1 PRKD2 PRKD3 PRKDC PRKG1 PRKG2 PRKRA PRKX PRP4K PRPS1L1 PSKH1 PSKH2 PSPH PSTPIP1 PSTPIP2 PTEN PTK2 PTK2B PTK6 PTK7 PTP4A1 PTP4A2 PTP4A3 PTPA PTPDC1 PTPN1 PTPN11 PTPN12 PTPN13 PTPN14 PTPN18 PTPN2 PTPN21 PTPN22 PTPN23 PTPN3 PTPN4 PTPN5 PTPN6 PTPN7 PTPN9 PTPRA PTPRB PTPRC PTPRD PTPRE PTPRF PTPRG PTPRH PTPRJ PTPRK PTPRM PTPRN PTPRN2 PTPRR PTPRS PTPRZ1 PXK RAF1 RBKS RET RFK RIOK1 RIOK2 RIOK3 RIPK1 RIPK2 RIPK3 RIPK4 RNGTT ROCK1 ROCK2 ROR1 ROR2 ROS1 RPS6KA1 RPS6KA2 RPS6KA3 RPS6KA4 RPS6KA5 RPS6KA6 RPS6KB1 RPS6KB2 RPS6KC1 RPS6KL1 RYK SBF1 SBK1 SGK1 SGK2 SGK3 SGPP1 SH3KBP1 SHPK SIK2 SIRPA SIRPD SKP1 SKP2 SLK SMG1 SNAP23 SNRK SORCS3 SPEG SPHK1 SPHK2 SRC SRMS SRPK1 SRPK2 SRPK3 STK10 STK11 STK11IP STK16 STK17A STK17B STK24 STK25 STK26 STK3 STK31 STK32A STK32B STK32C STK33 STK35 STK36 STK38 STK38L STK39 STK4 STRADA STRADB STYK1 SYK TAB1 TAB2 TAOK1 TAOK2 TAOK3 TBK1 TEC TEK TESK1 TESK2 TGFBR1 TGFBR2 THAP12 TIE1 TK1 TK2 TLK1 TLK2 TMPRSS15 TNIK TNK1 TNK2 TNNI3K TNS2 TP53RK TPK1 TPTE TPTE2 TRAF3IP3 TRIO TSKS TSSK2 TSSK3 TSSK6 TTBK1 TTBK2 TTK TWF1 TWF2 TXK TYK2 TYRO3 TYROBP UCK1 UCK2 UCKL1 UGP2 UHMK1 ULK1 ULK2 ULK3 ULK4 VRK1 VRK2 VRK3 WDSUB1 WEE1 WHR1 WNK1 WNK2 WNK3 WNK4 XYLB YES1 ZAP70 ZC3HC1 ZMYND8
Column: mmc3.xlsx-Summary_of_screen-Unnamed_1; mmc3.xlsx-robust_z_scores-Unnamed_0
Caption: hits with a robust Z-score ≥ 2 and 17 hits with Z-scores ≤ −2 (**Supplementary Table 2**)  Supplementary Table 2Primary RNAi Screen Data Including the Kinase and Phosphatase RNAi Libraries

Genes (71): ACP2 ADCK1 AK1 AK2 AKAP13 AKT3 ATM ATR CALM1 CAMK4 CDC25B CDK19 CDK20 CKS1B CNKSR1 CSNK1D CTDSPL DAPK1 DDR2 DMPK DUSP8 EIF2AK3 ENPP1 ENPP2 EPHB3 ERBB2 ERBB4 ERN2 FASTK FGFR3 FN3K GAK GALK1 HGS IMPA1 IP6K3 ITPKA JAK2 KSR2 LATS2 LMTK2 MAP3K20 MAP3K4 MAP3K9 MAP4K5 MAPK8IP2 NEK3 NME1 PAK5 PDK2 PDLIM5 PIK3C2G PIK3CG PKMYT1 PMVK PPP2R2B PPP2R5B PRKAR1B PRKAR2B PRKRA PSTPIP2 PTPRH RPS6KA1 SBF1 SORCS3 SRC SRPK1 TESK1 UCK2 ULK4 WNK1
Column: mmc3.xlsx-all_hits_-2_2_Z_scores-Unnamed_0
Caption: hits with a robust Z-score ≥ 2 and 17 hits with Z-scores ≤ −2 (**Supplementary Table 2**)  Supplementary Table 2Primary RNAi Screen Data Including the Kinase and Phosphatase RNAi Libraries

Genes (71): ACP2 ADCK1 AK1 AK2 AKAP13 AKT3 ATM ATR CALM1 CAMK4 CDC25B CDK19 CDK20 CKS1B CNKSR1 CSNK1D CTDSPL DAPK1 DDR2 DMPK DUSP8 EIF2AK3 ENPP1 ENPP2 EPHB3 ERBB2 ERBB4 ERN2 FASTK FGFR3 FN3K GAK GALK1 HGS IMPA1 IP6K3 ITPKA JAK2 KALRN KSR2 LATS2 LMTK2 MAP3K20 MAP3K4 MAP3K9 MAP4K5 MAPK8IP2 NEK3 NME1 PAK5 PDK2 PDLIM5 PIK3C2G PKMYT1 PMVK PPP2R2B PPP2R5B PRKAR1B PRKAR2B PRKRA PSTPIP2 PTPRH RPS6KA1 SBF1 SORCS3 SRC SRPK1 TESK1 UCK2 ULK4 WNK1
Column: mmc3.xlsx-all_hits_-2_2_Z_scores-Symbol
Caption: hits with a robust Z-score ≥ 2 and 17 hits with Z-scores ≤ −2 (**Supplementary Table 2**)  Supplementary Table 2Primary RNAi Screen Data Including the Kinase and Phosphatase RNAi Libraries

Genes (71): ACP2 ADCK1 AK1 AK2 AKAP13 AKT3 ATM ATR CALM2 CAMK4 CDC25B CDK19 CDK20 CKS1B CNKSR1 CSNK1D CTDSPL DAPK1 DDR2 DMPK DUSP8 EIF2AK3 ENPP1 ENPP2 EPHB3 ERBB2 ERBB4 ERN2 FASTK FGFR3 FN3K GAK GALK1 HGS IMPA1 IP6K3 ITPKA JAK2 KALRN KSR2 LATS2 LMTK2 MAP3K20 MAP3K4 MAP3K9 MAP4K5 MAPK8IP2 NEK3 NME1-NME2 PAK5 PDK2 PDLIM5 PIK3C2G PKMYT1 PMVK PPP2R2B PPP2R5B PRKAR1A PRKAR2B PRKRA PSTPIP2 PTPRH RPS6KA1 SBF1 SORCS3 SPRYD3 SRC SRPK1 TESK1 UCK2 WNK1
Column: mmc3.xlsx-all_hits_-2_2_Z_scores-Ensemble
Caption: hits with a robust Z-score ≥ 2 and 17 hits with Z-scores ≤ −2 (**Supplementary Table 2**)  Supplementary Table 2Primary RNAi Screen Data Including the Kinase and Phosphatase RNAi Libraries

Genes (55): ACP2 ADCK1 AK1 AK2 AKT3 ATR CALM1 CAMK4 CDC25B CDK19 CDK20 CNKSR1 CTDSPL DAPK1 DDR2 DMPK DUSP8 EIF2AK3 ENPP1 ENPP2 EPHB3 ERBB4 ERN2 FASTK FGFR3 FN3K GAK GALK1 IMPA1 ITPKA KSR2 LATS2 MAP3K20 MAP3K4 MAP3K9 MAPK8IP2 NEK3 NME1 PAK5 PDK2 PDLIM5 PIK3C2G PKMYT1 PMVK PPP2R5B PRKAR1B PRKAR2B PRKRA PSTPIP2 PTPRH RPS6KA1 SBF1 TESK1 UCK2 WNK1
Column: mmc3.xlsx-Ranked_56_hits_2_Z_score-Gene_Symbol; mmc3.xlsx-Ranked_56_hits_2_Z_score-Unnamed_5
Caption: hits with a robust Z-score ≥ 2 and 17 hits with Z-scores ≤ −2 (**Supplementary Table 2**)  Supplementary Table 2Primary RNAi Screen Data Including the Kinase and Phosphatase RNAi Libraries

Genes (40): ACP2 ADCK1 AKT3 ATR CALM1 CAMK4 CDC25B CDK19 CDK20 DAPK1 DMPK DUSP8 EIF2AK3 ENPP1 ENPP2 EPHB3 ERBB4 FASTK FGFR3 FN3K GAK GALK1 ITPKA KSR2 LATS2 MAP3K20 MAP3K4 MAP3K9 MAPK8IP2 NEK3 NME1 PDK2 PIK3C2G PKMYT1 PMVK PPP2R5B PRKAR1B PRKAR2B RPS6KA1 TESK1
Column: mmc3.xlsx-Final_hits-Unnamed_6
Caption: hits with a robust Z-score ≥ 2 and 17 hits with Z-scores ≤ −2 (**Supplementary Table 2**)  Supplementary Table 2Primary RNAi Screen Data Including the Kinase and Phosphatase RNAi Libraries

Paper: PMC5406526
